Paper: PMC10761322
Source: Rummagene, which extracts columns of genes from supplementary tables. Genes are given as human symbols even where the study used another organism, and not in the table's order.

Column: mmc1.docx-1-Antigen_Name
Caption: Multimedia component 1
Genes (11): BGLAP CD44 CD9 CXCL12 CXCR4 HSPA1A MMP2 MMP9 PROM1 SPP1 TSG101
